Paper: PMC7838418
Source: Rummagene, which extracts columns of genes from supplementary tables. Genes are given as human symbols even where the study used another organism, and not in the table's order.

Column: 41598_2021_81611_MOESM3_ESM.xls-Sheet0-Table_S3_Upstream_regulators_of_differentially_expressed_genes_in_S100A4-_-_lenses_based_on_IPA
Caption: Crx, Rho and Nrl as the top three, most significant upstream regulators (Supplementary Table **S3**)  Supplementary Information 3
Genes (564): ACKR3, ADAM10, ADAM12, ADAM15, ADAMTS18, ADAMTS5, ADCYAP1, ADGRG1, ADORA2A, AEBP1, AFM, AGAP2, AGER, AGPAT1, AGPAT3, AGT, AHI1, AHR, AIPL1, AIRE, AKT1, ALAS2, ALG10, ALG5, ALG6, ALG8, ALYREF, ANXA7, APC, APOC1, APOE, APP, APPL1, AQP1, AR, ARF4, ARHGAP35, ARID1A, ARMCX3, ARNT2, ARX, ASCL1, ASH1L, ASIP, ASS1, ATF4, ATN1, ATOX1, ATP2A2, ATP7A, ATP8A2, ATXN7, AXIN2, BDNF, BGN, BIRC5, BMAL2, BMP2, BMP4, BMP7, BRAF, BUB1B, C1QA, C3, C3AR1, C9orf72, CA9, CACNA2D1, CADPS, CASK, CASZ1, CAV1, CBX7, CCL20, CCR2, CDC73, CDH1, CDK2, CDO1, CDX1, CEACAM1, CEBPA, CEBPB, CHADL, CHGB, CHMP4C, CHUK, CITED1, CLASP2, CLDN4, CNR1, CNTF, COL9A1, COLQ, COX6A2, CPE, CPLX1, CPLX2, CREB1, CRX, CSF1, CSF3, CTBP1, CTBP2, CTNNB1, CTSG, CTSV, CUL3, CX3CL1, CX3CR1, CYP27A1, CYP4F2, CYSLTR2, CYTL1, DACH1, DDOST, DDX17, DDX20, DEPDC1, DHX9, DLL4, DLX2, DLX6, DMD, DMP1, DNAJA4, DNAJC3, DNAJC5, DNMT3A, DRD2, DSCAM, DSCAML1, DSG2, E2F3, EDF1, EEF1A1, EEF1D, EFEMP2, EGF, EGFR, EGLN3, EGR1, EHD3, EHF, EIF4G2, ELP1, EMX2, ENG, EOMES, EPAS1, EPHB4, EPO, ERBB2, ERBB3, ERBB4, ESR1, ESR2, ESRRB, ETS2, EZH2, F2, F2R, FAS, FBN1, FEV, FFAR3, FGF18, FGF19, FGF2, FGF8, FLT1, FMR1, FOS, FOXM1, FOXO3, FOXQ1, FREM2, FRS2, FRZB, FUT8, FZD8, GABBR1, GATA2, GATA4, GATA6, GBP1, GDF2, GDF7, GDNF, GMNN, GNA15, GNE, GNRH1, GPR87, GPX6, GRB10, GRHL2, GRIP1, GSK3B, GSX2, GTF2B, GTF2IRD1, GUCA2B, GUCY2D, GUCY2F, H2BC3, H3C6, HBEGF, HDAC1, HDAC10, HDAC4, HDLBP, HES1, HEY1, HGF, HHEX, HIF1A, HLX, HMOX1, HNF4A, HNRNPA2B1, HNRNPD, HNRNPK, HOXA10, HOXA3, HOXB2, HOXC6, HRAS, HSD17B10, HTT, ICMT, ID1, IFNG, IFRD1, IGF1, IGF1R, IGF2BP3, IGF2R, IGFALS, IGFBP2, IHH, IKBKB, IKBKG, IL10RA, IL11, IL13, IL17A, IL1A, IL1B, IL22, IL25, IL33, IL6, IL6R, IL6ST, INHA, INPP5K, INSC, IPO5, IPO9, IRS1, ISL1, ISL2, ITGA5, ITGB1, ITGB5, JUN, JUNB, KCNA1, KCNIP3, KCNJ5, KCNJ6, KCNJ9, KCNK9, KCNQ2, KDM1A, KIF1B, KL, KLF2, KLF4, KLF9, KLHL3, KMT2A, KRAS, LAMA2, LCOR, LDB1, LDLRAP1, LEPR, LEPROT, LEPROTL1, LHX1, LHX2, LHX5, LMAN1, LMO2, LOXL1, LPAR5, LSS, MADD, MAP3K3, MAPK14, MAPT, MBD5, MECP2, MED12, MED16, MED21, MED26, MED7, MEF2A, MEOX1, MEX3C, MGAT3, MGAT4C, MITF, MKNK1, MMP1, MMP2, MMUT, MOGS, MSTN, MSX1, MTNR1A, MTNR1B, MYC, MYCBP2, MYO5A, MYOCD, MYOF, MZF1, NCAM1, NDST1, NECAB2, NEFH, NEUROD1, NEUROG1, NEUROG3, NFAT5, NFE2L2, NFIX, NFKBIA, NFYB, NGF, NHERF1, NID1, NKAP, NKX2-1, NKX2-5, NKX3-2, NNMT, NOCT, NOG, NOSTRIN, NOTCH1, NOX1, NPAS1, NPAS3, NPTX1, NR1D1, NR1H4, NR3C1, NR3C2, NRAS, NRL, NRTN, NTF4, NTRK2, OGA, OMP, OPN3, OSM, OTX2, PADI2, PARM1, PAX1, PAX3, PAX8, PAX9, PCDH11Y, PCSK1, PDC, PDCL, PDCL3, PDGFA, PDGFC, PDPK1, PELP1, PGR, PHF21A, PITX2, PLAU, PLD2, PNKD, POLR2A, POMC, POU3F2, POU4F1, POU4F2, POU5F1, PPARD, PPARGC1A, PPP1R14B, PPP3R1, PPP4R3A, PPP4R3B, PRDM1, PRDM8, PRKAA1, PRKAA2, PRKACA, PRNP, PROC, PRPH2, PSEN1, PSMB11, PTCRA, PTF1A, PTS, PTTG1IP, QKI, RAB3B, RANBP9, RARG, RASSF1, RAX, RC3H1, REG3G, RELN, REST, RGS19, RGS9BP, RHO, RIMS2, RLBP1, RNF43, RORA, RORB, RPE65, RS1, RXRA, RXRB, S100A8, S100A9, S100B, SBDS, SECISBP2, SEMA6A, SEPHS1, SERPINE1, SETD2, SFN, SGTA, SHH, SIM1, SIRT1, SIX1, SIX5, SLC30A3, SLC6A12, SLC9A6, SMAD4, SMAD7, SMARCA2, SMARCA4, SMARCD3, SMO, SNAI1, SNAI2, SNCA, SND1, SOD1, SOD3, SOX1, SOX10, SOX11, SOX17, SOX2, SOX3, SOX4, SOX7, SP1, SP3, SPIB, SPINT1, SPR, SPRY2, SRD5A1, SRF, SRPK3, SS18, STAM, STAT3, STAT5B, STING1, STK11, STX2, SULF2, SV2A, SV2B, SYMPK, TACSTD2, TBP, TBX1, TBX4, TBXT, TEAD2, TEAD4, TERF2IP, TERT, TET3, TFAP2B, TFE3, TFEC, TGFA, TGFB1, TGFB2, TGFB3, TGFBR2, THRA, TIGAR, TIMP1, TIMP3, TLX3, TM7SF2, TMOD1, TMSB4X, TNF, TNR, TOP2B, TOR1A, TP53, TP63, TPH2, TRIM28, TRIM59, TSC2, TSHB, TSHR, TSHZ3, TWIST1, TXNRD1, TYRP1, UBAP1, UCP1, UPF2, USF1, USP6, VCAN, VEGFA, VSX1, WNT1, WNT3A, WNT5B, WWC1, ZFP57, ZFP90, ZNF106, ZNF202, ZNF217, ZNF219, ZNF224, ZNF239, ZNF335
